Paper: PMC7369630
Source: Rummagene, which extracts columns of genes from supplementary tables. Genes are given as human symbols even where the study used another organism, and not in the table's order.

Column: mmc2.xlsx-Sheet2-Supplementary_Table_1_Mass_and_Flow_Cytometry_Panels
Caption: for subsetting, and ∼30 variable molecules that were unique to each panel, for discovery (**Table S1**)  Table S1: Cytometry panels used in the study, related to Figures 1, 3, and 4–6
Genes (247): ABCB1, ABCG2, ACE, ACKR3, ADAM10, AHR, ALCAM, ALPL, ANPEP, ATP1B3, B3GAT1, BSG, BST2, BTLA, C5AR1, C5AR2, CCR10, CCR3, CCR4, CCR5, CCR6, CCR7, CD101, CD109, CD14, CD163, CD164, CD180, CD19, CD2, CD200, CD200R1, CD207, CD209, CD22, CD226, CD24, CD244, CD27, CD274, CD276, CD28, CD300LF, CD33, CD34, CD36, CD38, CD4, CD40, CD40LG, CD44, CD46, CD47, CD48, CD5, CD52, CD53, CD55, CD58, CD59, CD6, CD63, CD68, CD69, CD7, CD70, CD72, CD74, CD80, CD81, CD82, CD83, CD84, CD86, CD9, CD93, CD96, CD99, CDCP1, CDH1, CDH2, CDH5, CEACAM8, CLEC10A, CLEC12A, CLEC4C, CLEC9A, CR1, CR2, CRLF2, CRTAM, CSF1R, CSF2RA, CSF2RB, CSF3R, CTLA4, CX3CR1, CXCR1, CXCR3, CXCR4, CXCR5, CXCR6, DLL1, DLL4, DPP4, EGFR, ENPP3, ENTPD1, ERBB2, F11R, FAS, FASLG, FCAMR, FCAR, FCER2, FCGR1A, FCRL4, FCRL5, FGFR4, FLT3, FOLH1, FUT4, FZD4, GAPDH, GLI1, HAVCR1, HAVCR2, HK2, HLA-E, HLA-G, ICAM1, ICAM2, ICAM3, ICOS, ICOSLG, IDH1, IFNGR1, IFNLR1, IGF1R, IGLL1, IL10RA, IL15RA, IL18R1, IL21R, IL2RB, IL2RG, IL3RA, IL4R, IL6R, IL6ST, IL7R, IL9R, INSR, ITGA1, ITGA2B, ITGA5, ITGA6, ITGAE, ITGAV, ITGB1, ITGB2, ITGB3, ITGB4, KDR, KIT, KLRB1, KLRD1, KLRF1, KLRK1, LAG3, LAIR1, LAMP1, LAMP2, LDHA, LILRA4, LY9, MCAM, MME, MRC1, NCAM1, NCR1, NCR2, NCR3, NECTIN1, NECTIN2, NGFR, NPC1, NRP1, NT5E, PDCD1, PDCD1LG2, PDPN, PECAM1, PFKFB3, PLAUR, PTGDR2, PTPRC, PTPRJ, PVR, SCAP, SDC1, SELE, SELL, SELP, SELPLG, SEMA4D, SEMA7A, SIGLEC1, SIGLEC5, SIGLEC7, SIRPB1, SIRPG, SLAMF1, SLAMF6, SLAMF7, SPN, SUSD2, TFRC, THBD, THY1, TIMD4, TLR10, TLR2, TLR4, TLR6, TNFRSF10A, TNFRSF10B, TNFRSF10C, TNFRSF12A, TNFRSF13B, TNFRSF13C, TNFRSF14, TNFRSF18, TNFRSF25, TNFRSF4, TNFRSF8, TNFRSF9, TNFSF10, TNFSF11, TNFSF13B, TNFSF14, TNFSF4, TREM1, TREML2, TSPAN7, VCAM1, VPREB1
